Source: Rummagene, which extracts columns of genes from supplementary tables. Genes are given as human symbols even where the study used another organism, and not in the table's order.

Genes (30): ACTA2, ACVR2B, BMPR1A, CCL2, COL25A1, EGFR, F2RL1, F3, FLT1, IGF1R, IL11, IL1A, IL1B, IL1RAP, ITGAV, LIF, MRAS, MYL9, NKX2-5, PDGFC, PDIA2, PIK3CD, RPS6KA6, SELE, SMAD7, SMAD9, TGFB2, TGFBR1, VCAM1, VEGFC
Column: elife-22536-fig6-data1.docx-0-Symbol
Caption: induction was partly due to an increase in these molecules in the untreated state (**Figure 6—source data 1**)  Transcripts up-regulated by more than twofold by CEBPD knockdown in untreated HAECs compared to scrambled control.Differential expression performed in DEseq.DOI: http://dx.doi.org/10.7554/eLife.22536.024

Genes (15): EGR3, HES1, HOXB5, MEF2C, MYCL, PHOX2A, SOX18, SOX7, STAT4, TCF15, TFEC, ZFP2, ZFP36L2, ZNF793, ZSCAN18
Column: elife-22536-supp2.xlsx-Sheet1-Unnamed_1
Caption: supplement 1. In addition, we demonstrate ERG to regulate expression of numerous transcription factors (**Supplementary file 2**)  Knockdown of ERG with siRNA modulates transcription of numerous other HAEC transcription factors.Above are the transcription factors shown to be modulated in two separate HAEC donors (by poly-A RNA-sequencing, greater than twofold change in transcript level, adjusted p<0.05).DOI: http://dx.doi.org/10.7554/eLife.22536.027

Genes (8): GPR39, HJV, MTAP, PLPP3, SMAD3, WDR12, XRCC4, ZNF383
Column: elife-22536.nxml--Unnamed_4
Caption: based on European haplotype structure. We identified 16 SNPs that were within HAEC enhancers (**Table 1**)  Overlap of HAEC enhancers with GWAS loci reported for coronary artery disease (CAD) or hypertension (HT). Associated SNPs were downloaded from the NHGRI-EBI Catalog of published genome-wide association studies. SNPs in linkage disequilibrium (LD) to GWAS association traits were calculated when r2 >0.8 according to the European reference population of the 1000 Genomes Project. HAEC enhancers defined in Figure 1a were overlapped by physical position (hg19 genome build). The GWAS SNP, p-value, GWAS trait, gene reported, PMID, overlapping HAEC enhancer coordinates and enhancer type are shown.DOI: http://dx.doi.org/10.7554/eLife.22536.006Nearest geneLOC101928979PLPP3SHELOC1720GPR39ICA1LNOA1XRCC4CDKN2BSMAD3LOC101927839HKR1

Genes (9): CDKN2B, GPR39, ICA1L, NOA1, PLPP3, SHE, SMAD3, XRCC4, ZNF875
Column: elife-22536.nxml--Unnamed_7

Paper: PMC5461113
